Source: Rummagene, which extracts columns of genes from supplementary tables. Genes are given as human symbols even where the study used another organism, and not in the table's order.

Genes (114): EFNA1 NFATC3 HES6 ARHGAP35 POFUT2 SERPINF2 PRKCB HERC2 KAT6A CHD8 RNF213 CHPF HSPA1L PKP1 ANKRD44 LMCD1 ZNF426 GRN ZPLD1 SETD2 NSF CCDC183 SLC46A1 CALR3 BLTP2 ARFGEF1 G0S2 ABCC4 AHNAK TM7SF2 HDGFL3 KMT2C SLC12A6 GJB1 LAMP1 FDX2 MT2A PTRH1 CENPV SLC30A4 NNT TMEM8B CCN4 F2 ATG9B PAAF1 RNH1 CD276 RMI2 TEX264 SLC35D1 VPREB3 NAGPA IL17D MMP20 HSPG2 RHPN1 SYNE1 TKFC TTLL8 IFI27L2 NUGGC TELO2 CD101 ATXN7 COL11A1 SHH PLCG2 NOL12 FCRL5 IKZF3 RAP1GDS1 EGLN3 MAPK4 SLC29A4 TNFSF18 HSPBP1 ELL3 TMTC1 VASN ZNF653 S100A5 ABCA1 DPP7 KMT2A SLC28A3 GBF1 ITPR1 VNN2 TET2 PDP2 TMPRSS3 IL7 NEU1 CAPSL PDE4DIP KIF1B DHRS4 ILDR1 FDXR CLEC11A SHF SORD DBN1 MT-ND5 PPP1R13L TAF13 XYLT1 SLC2A1 MIF PLCD3 CNTNAP1 TMEM9 KEL
Column: 41598_2017_6741_MOESM1_ESM.docx-0-geneSymbol
Caption: polyps with low (LG-IEN) and high-grade intraepithelial (HG-IEN) dysplasia and carcinoma in situ (Figure **S1**)  Supplementary information

Genes (8): TRAF5 CD101 IL20RA IL21 S100A9 IL7 EBF1 S100A8
Column: 41598_2017_6741_MOESM1_ESM.docx-1-Gene_symbol
Caption: polyps with low (LG-IEN) and high-grade intraepithelial (HG-IEN) dysplasia and carcinoma in situ (Figure **S1**)  Supplementary information

Genes (19): RBM18 PHC2 CHST12 SMARCD3 RAD23B GBP6 VASH1 PLXND1 SCARA3 SLC30A1 DENND5A RGS7 BLOC1S6 TAF1A AGL ADGB COIL ABHD12B TRAPPC9
Column: 41598_2017_6741_MOESM1_ESM.docx-2-geneSymbol
Caption: polyps with low (LG-IEN) and high-grade intraepithelial (HG-IEN) dysplasia and carcinoma in situ (Figure **S1**)  Supplementary information

Genes (5): GBP6 VASH1 SMARCD3 PLXND1 SLC30A1
Column: 41598_2017_6741_MOESM1_ESM.docx-3-Gene_symbol
Caption: polyps with low (LG-IEN) and high-grade intraepithelial (HG-IEN) dysplasia and carcinoma in situ (Figure **S1**)  Supplementary information

Paper: PMC5529429
